Source: Rummagene, which extracts columns of genes from supplementary tables. Genes are given as human symbols even where the study used another organism, and not in the table's order.

Genes (16): ACTA2 BGN COL3A1 FBN1 FOXE3 LOX MAT2A MFAP5 MYH11 MYLK PRKG1 SMAD3 TGFB2 TGFB3 TGFBR1 TGFBR2
Column: main.nxml--Gene
Caption: ACTA2, FBN1, MYH11, SMAD3, TGFBR1, and TGFBR2 are included in >90% of available panels (**Table 3**)  Genes among panels 1-19ACTA2BGNCOL3A1FBN1FOXE3LOXMAT2AMFAP5MYH11MYLKPRKG1SMAD3TGFB2TGFB3TGFBR1TGFBR2

Paper: PMC9390368
